Paper: PMC12167027
Source: Rummagene, which extracts columns of genes from supplementary tables. Genes are given as human symbols even where the study used another organism, and not in the table's order.

Column: main.nxml-Table_3-Human
Genes (35): ATIC, HMGCR, PPAT, GMPS, CAD, IDI1, COASY, ADSL, PPCDC, MVD, LSS, GART, COQ3, GGPS1, MVK, PRPS1, RFK, COQ5, FDPS, CYP51A1, PFAS, UMPS, TYMS, PTPMT1, PGS1, TM7SF2, PAICS, PANK1, NSDHL, PMVK, HMGCS1, CMPK2, ACACA, CDIPT, DHRS11
